Paper: PMC8035407
Source: Rummagene, which extracts columns of genes from supplementary tables. Genes are given as human symbols even where the study used another organism, and not in the table's order.

Column: 41467_2021_22331_MOESM11_ESM.xlsx-Supplementary_Data_8-Unnamed_2
Caption: = 243 are indicated in red. Detailed information can be found in Supplementary Data **8**  Supplementary Data 8
Genes (243): GNAS, SQSTM1, ZFP36L1, ACTB, SRSF5, GATA3, ISCU, CALM1, VCL, PDGFRB, SH3BGRL3, TSC22D1, S100A6, NFKBIA, ATP5F1E, MYL12B, NUCLEOLIN, BTG1, ATP6V0B, TPI1, HNRNPA2B1, ATP5F1A, SAT1, NDUFB8, RPL29, SON, VIM, KRTCAP2, RPS2, GRINA, PTMA, ARHGDIB, IGFBP7, ILK, LRP1, COX7C, PEBP1, PFN1, RPL8, UQCR11, C12orf57, CD81, FLNA, SF3B1, SOD1, TMSB10, LMNA, TMSB4X, PPIB, MYH9, COX6C, NACA, SPARC, FTL, NDUFB2, MXD4, LAMB2, IFI27, SLC38A2, ATP1A1, EEF1A1, YWHAE, PARK7, CLK1, COX6B1, RBPMS, HSP90AA1, EDF1, SRP14, DYNLL1, ARHGEF17, RHOB, NUCB1, CLIC1, TPM2, ACTN4, DUSP1, ZFAND5, COL4A2, CYB5R3, ATP1B2, LGALS3BP, AP2M1, RPL14, HNRNPK, RPS19, GNAI2, PSAP, RGS2, TMEM59, TPM1, ARHGDIA, ITGB1, EIF5A, IGFBP5, TIMP3, TSPO, CSRP1, ARID5B, GSN, SPTBN1, TSC22D3, RHOA, ARGLU1, REEP5, BST2, HSP90B1, SEPTIN4, ITGA8, RABAC1, ENG, CHCHD2, FTH1, GJA5, PSMA7, TINAGL1, VAMP2, COL4A1, MRFAP1, ITM2B, GPX3, ECH1, GSTP1, PNRC1, CCDC80, NDUFA13, ISYNA1, MYL6, PSME1, CST3, HSP90AB1, CTNNB1, CD248, CALR, KLF9, RPL6, EEF1D, CD63, RPS21, BSG, UQCRQ, TNS1, DAZAP2, COXFA4, EEF2, NDUFA1, BLOC1S1, CNBP, IGFBP4, DDX5, PSMB1, CRIP2, UBL5, PPDPF, TXNIP, RPL18, SEC62, RHOC, RPS3, S100A11, CRIP1, YWHAB, FSTL1, RPS5, COX7A2, AGTR1, RPLP2, RPS7, BGN, TIMP2, ZFP36, TMEM204, COX4I1, RPS14, ARPC2, PDIA3, GRN, GPX4, PRDX1, RBM39, CLIC4, LGALS1, PCBP1, RPS18, DSTN, RAB7A, ITM2C, ATP5F1B, ANXA5, P4HB, CALM2, LMO7, S1PR3, NRP1, CALD1, MYLK, SERPING1, COX8A, TLN1, SRGN, JUNB, SLC25A3, RPS9, CPM, EMCN, DYNLRB1, GUK1, RPS11, TUBA1B, DAD1, EHD3, RAC1, PFDN5, CFL1, CNN3, TLE5, TMBIM4, EPAS1, APLP2, ID3, SEPTIN7, UBB, COX6A1, GABARAP, RPLP1, B2M, HSPB1, TPM4, FERMT2, TMBIM6, WSB1, RPL4, CD151, ARLN, EIF4G2, SKP1, CD34, UBC, OST4, PHACTR2, PRKAR1A, PDGFRA, LAPTM4A

Column: 41467_2021_22331_MOESM13_ESM.xlsx-Supplementary_Data_10-Unnamed_2
Caption: (n = 170) are indicated in red. Detailed information is found in Supplementary Data **10**  Supplementary Data 10
Genes (170): IFI27, ID3, CNBP, TMSB4X, PFN1, ID1, EHD3, FKBP1A, PPIB, HSPB1, PLAT, B2M, RPS14, CTNNB1, ATP5F1E, HYAL2, RPL8, NRP1, MYL12B, LIMS2, EEF2, EPAS1, ID2, RPL6, RAC1, MSN, ITGB1, RPS9, GIMAP4, TSPAN7, TXNIP, EIF5A, TAGLN2, GNG11, RABAC1, PDIA3, SPTBN1, CRIP2, DDX5, PECAM1, EMCN, COX7A2, CALM2, CD34, GNAI2, CNN3, CFL1, HINT1, LIFR, PCBP1, CALR, MYO1C, GIMAP6, PTPRB, GNG5, EGFL7, EIF4G2, EDF1, HEG1, S100A16, S100A10, TEK, JUNB, RPS19, YWHAE, RHOB, FOS, EEF1A1, CD74, ARPC2, DAD1, ZFP36L1, COX4I1, TIMP3, DUSP1, LY6E, SON, TGFBR2, LAPTM4A, RPL14, RPLP2, COX6B1, SGK1, TMEM59, GNAS, RHOA, FLT1, MYL6, YWHAB, COL4A1, NHERF2, RPS5, FTL, HSP90AB1, SOD1, ESAM, RPL18, RPS18, RBM39, ANXA5, CD9, CLIC4, ZFP36, S1PR1, TSC22D1, DYNLL1, COXFA4, NFKBIA, RPS3, CST3, RPS7, GRN, COX6A1, RPLP1, RAMP2, S100A6, HSPA8, DAZAP2, ETS2, HNRNPA2B1, GABARAP, SPARC, RPN1, ANXA2, ITM2B, TUBA1B, TMEM204, RPS11, IGFBP5, ENG, HSP90B1, ATP5IF1, ATP5F1B, FTH1, TMBIM6, SRGN, PTMA, HNRNPK, CDH5, RPS21, CHCHD2, GPX3, PTTG1IP, ACTB, COX6C, CLEC14A, UBB, LGALS3BP, SLCO2A1, RHOC, SNX3, GPX1, SH3BGRL3, CD81, PSAP, GSTP1, TM4SF1, PRDX1, DHRS3, KDR, CLIC1, APP, CALM1, BSG, ICAM2, COX8A, UBC, RPL4, MYCT1, PODXL

Column: 41467_2021_22331_MOESM12_ESM.xlsx-Supplementary_Data_9-Unnamed_2
Caption: = 318 are indicated in red. Detailed information can be found in Supplementary Data **9**  Supplementary Data 9
Genes (317): RAC1, COX7A2, RCN2, TLN1, VIM, TRIB2, CANX, TCF21, RAB1A, CLK1, NDUFC1, SPINT2, PDIA6, NPNT, PARVA, TMBIM4, SEMA5A, CSDE1, ADIPOR1, PRKAR1A, NCSTN, VAMP2, SBDS, HSPB8, RABAC1, RPL4, TMBIM6, COL18A1, PFDN5, PRDX5, CD151, NDUFA13, SEMA3G, NPTN, SERINC1, LAMB2, CTNNA1, GSTP1, PALLD, HINT1, DAG1, EFNB1, COL4A5, TXN, COL4A3, CPQ, SON, DAD1, ATP5IF1, EDF1, RHEB, ARHGEF17, LRRFIP1, NDUFB7, ATP5MC3, PSMA7, CD63, EPB41L5, NPHS1, RPS11, TM9SF2, COPE, SEPTIN11, NDUFB2, AP2M1, WASL, EIF5, ATP5F1B, GPX3, RPS19, DNAJC3, REEP5, TMSB10, CFL1, CALM2, THSD7A, EIF3M, TMCO1, PKM, LRPAP1, RPS18, CYB5R3, HNRNPA2B1, TPP1, ARLN, GAS1, SDC4, DDOST, SURF4, UBC, DAZAP2, HSP90AB1, RPS14, RAB7A, ATP5F1A, CNBP, LRP10, PTH1R, NUPR1, CLIC5, UACA, NDUFA1, NPR3, VKORC1, SYNPO, GANAB, CTSA, DUSP1, PTPRO, RBPMS, FAT1, PSAP, PARK7, SULF1, ITGA3, SPCS1, WT1, RPL18, S100A11, PLS3, MAFB, HTRA1, GOLIM4, UBB, TIMP3, KIF5B, PFN1, TJP1, DYNLRB1, APLP2, SRSF5, PTMA, COX7B, CHCHD2, GNAS, CYB5A, TNS3, ST3GAL6, MYLK, APLP1, MYO1D, NDUFB4, CAPN2, CD164, CSNK1A1, CST3, LEPROT, TPM4, OCIAD1, RAB1B, TRAM1, ACTB, MTSS1, DSTN, SLC3A2, RBM39, FTH1, TMOD3, SEC62, TMEM9, VEGFA, FGFR1, RPLP1, EEF2, SEC61A1, SRGAP1, PLCE1, PTTG1IP, ANXA5, UQCR10, NUCB1, ITM2B, ITGB5, ATP6V0B, FERMT2, HNRNPK, HSP90B1, COX5B, GNB1, PDIA4, TMEM59, DDN, CDC50A, TXNIP, GABARAP, SDC2, XBP1, ATP5F1E, CLDN5, SQSTM1, BCAP31, TMED4, ACTN4, TMBIM1, MGAT5, RPN1, NDUFA2, EIF5A, TMEM150C, DDX5, COX8A, TAGLN2, PODXL, YWHAE, CDKN1C, FKBP2, COX4I1, MACF1, RHOA, PRDX3, TMED2, FKBP1A, TAPBP, PLOD2, NDUFB11, MYADM, CALM1, COX6C, DYNLL1, TMEM109, NES, LAPTM4A, CRYAB, RPS3, LAMP2, MYL6, TSC22D1, ATP1A1, KANK1, ZFP36L1, RPS9, TMED3, GNG5, PPIB, NACA, EMC7, TSPAN2, COX6A1, UQCRC1, GDI1, P4HB, ATP6V0E1, IQGAP2, MYO1E, MLF2, BSG, ITGB1, TSPAN3, NPR1, NEDD8, SKP1, FTL, TIMP2, ENPEP, MYL12B, MME, VDAC2, TMED10, NPHS2, GSN, UBL5, JUP, RAB11B, PDIA3, PCBP1, SDF4, BCAM, ATP6AP1, SLC48A1, PGRMC1, PRDX1, CERS2, CD55, POMP, RPLP2, IGFBP7, COXFA4, CRB2, PHACTR4, TMSB4X, RER1, ATP5PF, ITM2C, TUBA1B, OST4, KDELR2, SOD1, B2M, SERINC3, HSPA8, HSP90AA1, SLC25A3, NDUFB8, EZR, COL4A4, TMEM50A, NDFIP1, RPN2, PALS1, CTSB, SRP14, PDLIM2, NDUFB6, S100A10, CD81, EIF4G2, HSPA5, UQCR11, SPARC, LAMP1, ANXA2, YWHAB, CALR, AIF1L, RPL8, CTSL, NDUFA3
